Paper: PMC10079536
Gene lists read by software from the paper's tables and supplementary files (Rummagene). Names were converted to human gene symbols, whatever the organism studied; row order is not kept.

Column: 41375_2023_1854_MOESM1_ESM.docx-1-Gene
Caption: Kasumi-**1**  Suppl Info
Genes (7): TERT, CEBPA, LAPTM5, GAPDH, ANGPT1, CCND2, CD34
